Source: Rummagene, which extracts columns of genes from supplementary tables. Genes are given as human symbols even where the study used another organism, and not in the table's order.

Genes (50): ADAMTS9, ANK1, ANKRD55, AP3S2, ARAP1, BCAR1, BCL11A, BCL2, CDC123, CDKAL1, CILP2, FTO, GATAD2A, GCK, GCKR, GLIS3, GRB14, GRK5, HHEX, HMG20A, HMGA2, HNF1B, IGF2BP2, IRS1, JAZF1, KCNJ11, KCNK16, KCNQ1, KLF14, KLHL42, LAMA1, LCORL, MAEA, MC4R, MTNR1B, PROX1, PSMD6, PTPRD, RASGRP1, SCAP, SEC16B, SLC30A8, ST6GAL1, TLE1, TMEM18, TP53INP1, TRHR, UBE2E2, ZFAND3, ZFAND6
Column: ijerph-17-02439.nxml--Reported_Gene
Caption: As shown in **Table 2**  Association between each SNP and quantitative traits of T2DModel 2p ValuePROX1BCL11AIRS1GRB14RBMS1, ITGB6GCKRIGF2BP2ST6GAL1ADAMTS9SCAPUBE2E2PSMD6MAEAANKRD55CDKAL1KCNK16ZFAND3DGKB, TMEM195GCKJAZF1KLF14SLC30A8ANK1TP53INP1CDKN2A, CDKN2BPTPRDTLE1GLIS3GRK5CDC123, CAMK1DCDC123HHEXMTNR1BCENTD2KCNQ1KCNJ11KLHDC5TSPAN8, LGR5ZFAND6AP3S2C2CD4A, C2CD4BHMG20ARASGRP1FTOBCAR1HNF1BBCL2MC4RLAMA1CILP2GATAD2ALCORL5q11.2HMGA21p31SEC16BTMEM18TRHRBDNF, BDNF-AS

Paper: PMC7177704
